Paper: PMC9886283 (part 99 of 238)
Gene lists read by software from the paper's tables and supplementary files (Rummagene). Names were converted to human gene symbols, whatever the organism studied; row order is not kept.

Column: Table1.XLSX-target_module_dn_symbol-Unnamed_55
Caption: Click here for additional data file
Genes (2368): A2M AAGAB AARS1 AASDHPPT ABCA3 ABCA7 ABCB6 ABCC9 ABCD1 ABCD2 ABCE1 ABCF1 ABCF3 ABCG2 ABHD4 ABHD5 ABL1 ACAD10 ACADM ACADVL ACAT2 ACE ACHE ACKR3 ACLY ACO2 ACOT9 ACSL4 ACTN1 ACTN3 ACTR1A ACTR1B ACVR1 ACVRL1 ADAMTSL4 ADAP2 ADARB2 ADCY6 ADD2 ADD3 ADGRB2 ADGRL4 ADM2 ADO ADTRP AFF1 AFG3L2 AGFG1 AGGF1 AGO2 AGPAT1 AGPAT4 AGRN AHCY AHI1 AHNAK2 AIDA AK2 AKAP5 AKR1B1 AKR7A2 AKT1 ALCAM ALDH1B1 ALDH3A1 ALDH7A1 ALDOA ALG3 ALG6 AMDHD2 AMIGO2 AMT ANAPC1 ANAPC15 ANGPTL4 ANGPTL7 ANKLE2 ANO3 ANP32B ANP32E ANPEP ANTKMT ANXA2 ANXA7 AP4E1 AP4S1 AP5M1 AP5S1 APBB1 APBB2 APBB3 APC APEH APEX1 APH1B APMAP APOBEC2 APOBR APOE APRT AQP5 AR ARAP1 ARF1 ARF4 ARFIP1 ARFIP2 ARHGAP1 ARHGAP12 ARHGAP4 ARHGEF1 ARHGEF2 ARHGEF26 ARL1 ARL14 ARL2BP ARL6IP4 ARL6IP5 ARMCX4 ARMH3 ARPC1A ARPC1B ARPC3 ARPC5L ARPP21 ARRB2 ARSA ASCC2 ASCC3 ASF1B ASGR1 ASIC3 ASL ASNS ASPM ASS1 ATAD2 ATAT1 ATF1 ATF2 ATF3 ATF4 ATF5 ATF6B ATG2B ATG4A ATG9A ATIC ATMIN ATP10D ATP11A ATP11B ATP1A2 ATP1B1 ATP1B3 ATP5F1A ATP5F1D ATP5F1E ATP5IF1 ATP5MC2 ATP5MG ATP5MJ ATP5PD ATP5PF ATP6V0A1 ATP6V0B ATP6V0D1 ATP6V0E2 ATP6V1A ATP6V1D ATP6V1E1 ATP7A AURKA AXL B2M B3GAT1 B3GAT3 B3GNT3 B4GALNT1 B4GAT1 BAD BAG3 BAG5 BAG6 BAHD1 BAK1 BANF1 BBLN BCAP31 BCAT2 BCCIP BCL7B BCL9 BECN1 BEX4 BICDL1 BID BIK BIRC3 BIRC5 BLK BLMH BLNK BLTP1 BLTP2 BLZF1 BMS1 BNC1 BNIP2 BNIP3 BNIP3L BOP1 BRAF BRD3 BRD4 BRF2 BRMS1 BRPF1 BST2 BTG3 BUB1 BUB1B BUD23 BUD31 C11orf24 C11orf58 C19orf53 C1GALT1 C1GALT1C1 C1QA C1QBP C1orf216 C1orf50 C2 C2CD5 C5orf15 C8orf33 CA2 CAB39 CABP1 CACNA1C CACNA1I CACNB1 CACYBP CAD CADM4 CALD1 CALHM2 CALML5 CALU CAMK1 CAMK1D CAMK4 CAMSAP2 CANT1 CANX CAP1 CAPG CAPN1 CAPN2 CAPNS1 CAPZA2 CARM1 CASC3 CASK CASQ1 CBR3 CBX3 CBX6 CBX7 CBX8 CCDC106 CCDC134 CCDC170 CCDC181 CCDC186 CCDC28A CCDC51 CCDC57 CCDC68 CCDC86 CCL16 CCL2 CCL20 CCL5 CCL8 CCN2 CCN5 CCNA2 CCNB1 CCNB2 CCND1 CCND3 CCNG1 CCNI CCR5 CCR7 CCT2 CCT3 CCT4 CCT6A CCT7 CD151 CD163 CD1D CD320 CD37 CD3G CD46 CD5 CD52 CD6 CD81 CDC14A CDC14B CDC20 CDC25A CDC25B CDC42 CDC42EP3 CDC45 CDC7 CDCA8 CDH13 CDH15 CDH8 CDH9 CDK1 CDK16 CDK20 CDK3 CDK4 CDK5R1 CDK7 CDKN1B CDKN1C CDKN3 CDON CDR2L CDT1 CEBPB CELSR2 CENPA CENPE CENPF CENPI CENPM CENPN CENPT CENPU CEP295 CEP68 CERS4 CFLAR CGGBP1 CGRRF1 CH25H CHAC1 CHCHD3 CHEK1 CHEK2 CHERP CHMP2A CHMP4A CHMP5 CHMP6 CHPT1 CHRNB1 CHST3 CHSY1 CIAPIN1 CINP CIRBP CISD1 CKAP5 CKMT2 CKS1B CLASRP CLBA1 CLCA4 CLDN5 CLEC4A CLIC4 CLIC5 CLIP3 CLN3 CLN8 CLP1 CLSTN1 CLTB CLTC CMC2 CMTM6 CNDP2 CNGA1 CNIH1 CNKSR1 CNKSR2 CNN3 CNNM1 CNNM4 CNOT7 CNOT8 CNOT9 CNP CNR2 CNTLN COA1 COA3 COASY COG2 COG4 COL1A1 COL3A1 COL4A3 COL8A2 COLQ COMMD4 COMMD8 COMMD9 COPB2 COPS4 COPS7A COPZ1 COQ2 COQ8A CORO1A CORO1C CORO2A COTL1 COX11 COX15 COX4I1 COX6A1 COX6B1 COX7B COX8A CPA4 CPE CPLANE1 CPSF1 CPTP CRABP2 CREBBP CREM CRK CRMP1 CRY2 CRYAB CRYBG3 CRYM CSDE1 CSE1L CSF2RA CSF3 CSNK1D CSNK1G1 CSNK2A2 CSRP1 CSTB CTDSP1 CTLA4 CTNNBL1 CTNND1 CTPS1 CTR9 CTSA CTSH CTSV CUEDC2 CUL9 CWH43 CX3CL1 CXADR CXCL10 CXCL12 CXCL8 CXCR3 CYB561D2 CYC1 CYLD CYP2C9 CYP2D6 CYP3A5 CYP46A1 CYP7B1 DAD1 DAG1 DAGLA DALRD3 DAPK2 DAPP1 DARS1 DCAF10 DCAF11 DCHS1 DCK DCLK2 DCPS DCTN2 DCX DDAH1 DDB1 DDHD2 DDX25 DDX5 DDX54 DECR2 DEFB1 DENND1B DENND3 DENND6B DEPP1 DESI2 DGKQ DHFR DHPS DHRS3 DHTKD1 DHX15 DIO2 DIPK1A DIPK2B DKC1 DKK1 DKK3 DLC1 DLD DLGAP5 DNAAF2 DNAH17 DNAI7 DNAJB4 DNAJB9 DNAJC13 DNAJC28 DNAJC9 DNALI1 DNASE1 DNASE1L1 DNM3 DNMT1 DNMT3A DNPEP DNPH1 DNTTIP2 DOCK5 DOK2 DOLPP1 DOP1B DPAGT1 DPH2 DPYSL2 DRAP1 DRG1 DRG2 DSCC1 DTX3 DUSP11 DUSP12 DUSP14 DUSP22 DUSP3 DUSP8 DXO DYNC1H1 DYNC2I1 E4F1 EBI3 EBP ECH1 ECHDC1 ECHS1 ECI2 ECSIT EDEM1 EDEM3 EEF1A1 EEF1A2 EEF1B2 EEF1D EEF1E1 EFHD2 EFR3B EFS EGLN1 EGR3 EGR4 EHD3 EHMT2 EIF1 EIF2AK3 EIF2S3 EIF3G EIF3M EIF4A1 EIF4A3 EIF4B EIF4EBP1 EIF4H ELAC2 ELAVL1 ELF4 ELK3 ELK4 ELMO3 ELN ELOC ELOVL4 ELOVL6 EMC6 EMC9 EML3 EML4 EMP2 ENDOG ENOPH1 ENPEP ENPP1 ENY2 EPB41L3 EPB41L5 EPHA5 EPHB1 EPHX2 EPRS1 ERAL1 ERBB4 ERC1 ERCC2 ERG28 ERH ERICH1 ERLIN1 ETFB ETNK1 ETV3 EVI2A EVL EVPL EXOSC4 EXOSC8 EXOSC9 EXT1 EXTL1 EZH2 F10 F2RL1 FAAP100 FABP7 FADS1 FAH FAM124B FAM168B FAM171A1 FAM184A FAM193A FAM20B FAM216A FAM222B FAM32A FAM53B FAM53C FAN1 FANCI FAU FBL FBXL6 FBXO21 FBXO3 FBXO38 FBXO5 FBXO9 FCGR2C FCHO1 FCN1 FDFT1 FDPS FERRY3 FGF5 FGF7 FHL2 FHOD3 FIBP FIG4 FIS1 FKBP1A FKBP2 FKBP3 FKBP4 FLRT1 FLRT3 FLT1 FN1 FOXC2 FOXD2 FOXF2 FOXG1 FOXI1 FOXJ3 FOXO3 FOXP3 FPGS FRMD4A FRS2 FSCN1 FSTL1 FSTL3 FUT1 FUT8 FUT9 FXR2 FXYD5 FXYD6 FXYD7 FZD10 FZD5 FZD7 FZD9 G3BP1 G3BP2 G6PC3 GAA GABARAPL1 GABPB1 GABRA3 GABRA4 GABRB1 GABRD GAD1 GADD45G GAL GALE GALK2 GALNT10 GALNT11 GALNT12 GALNT6 GALT GAS6 GATD3 GBP1 GBX2 GCA GCDH GCK GCN1 GDAP1L1 GDAP2 GDF15 GDI1 GDI2 GEMIN2 GEMIN4 GET3 GFUS GGCX GGNBP2 GHITM GID8 GINS1 GINS2 GINS3 GIT1 GJA1 GJA4 GJC1 GK GLB1 GLB1L2 GLE1 GLOD4 GLRX2 GLS GLT8D2 GLUD1 GMPPA GNA12 GNAI2 GNAQ GNG13 GNPAT GOLGA3 GOLGA7 GOLGA8H GOLGB1 GOLM1 GON4L GPAA1 GPATCH2 GPATCH2L GPC3 GPLD1 GPN2 GPNMB GPR37L1 GPR85 GPRASP3 GPSM2 GPT GRB14 GRB2 GRB7 GRIA4 GRIK1 GRIK2 GRIK4 GRIK5 GRK6 GRM3 GRM5 GRSF1 GRWD1 GSDMB GSDME GSPT1 GSTA1 GTF2A2 GTF2H5 GTF3A GTPBP8 GTSE1 GYPC H1-0 H1-10 H2AC13 H2BC12 H2BC21 H3-3B HACD3 HADH HAL HAT1 HAX1 HBEGF HBP1 HBS1L HCFC1 HDAC1 HDAC11 HDAC2 HDDC2 HDGF HEATR1 HEATR3 HEMK1 HEXA HGH1 HIC1 HIC2 HIF3A HIGD2A HINFP HINT1 HIP1 HJURP HK1 HLA-A HLA-DMB HMG20B HMGB3 HMGCR HMGCS1 HMGN4 HMMR HMOX1 HNRNPA1 HNRNPA2B1 HNRNPD HNRNPDL HNRNPF HNRNPH3 HNRNPU HNRNPUL1 HOMER2 HOXA1 HOXA10 HOXA3 HOXA4 HOXA5 HOXB2 HOXC8 HOXD11 HPF1 HPRT1 HPS5 HRC HRH3 HRK HS1BP3 HSD17B10 HSD17B11 HSD17B6 HSF2 HSF4 HSPA14 HSPA1A HSPA4 HSPA8 HSPB1 HSPB8 HSPD1 HSPE1 HSPG2 HTATSF1 HTR2B HYAL1 IARS1 IARS2 IBTK ICMT IDI1 IDS IFITM3 IFRD2 IFT88 IGF1R IGF2BP2 IGFBP4 IKBKB IKBKE IL15RA IL17RA IMP3 IMPDH1 IMPDH2 INF2 ING4 INPP1 INPP5A INPP5B INPP5J INSL3 INTS13 INTS3 INTS5 INVS IPO8 IQCE IQGAP1 IRAG2 IRAK4 IRF9 ISYNA1 ITCH ITGA3 ITGA6 ITGAL ITGB1 ITGB5 ITM2B ITPA ITPR3 ITPRID2 IVL JADE1 JADE2 JADE3 JAK3 JARID2 JCAD JMJD4 JMJD6 JPT1 KANK3 KANSL1L KATNA1 KATNB1 KATNIP KCMF1 KCNA1 KCNAB1 KCNC4 KCND1 KCND3 KCNIP1 KCNJ6 KCNK15 KCNK2 KCNMB3 KCNV1 KCTD12 KCTD2 KCTD3 KCTD9 KDELR1 KDELR2 KDELR3 KDM1A KDM2A KDM3A KDM4B KDM6B KDM7A KEAP1 KHDRBS1 KHDRBS2 KIAA0319 KIF11 KIF17 KIF18A KIF18B KIF1B KIF21B KIF23 KIF2A KIF2C KIF5B KIFBP KIRREL1 KITLG KLC1 KLC2 KLF2 KLF6 KLF7 KLF8 KLHDC4 KLHL9 KLK11 KLK7 KLRB1 KLRF1 KNL1 KPNA5 KRT10 KRT31 KRT37 KRT5 KRT8 KRT9 KYAT1 KYAT3 L3MBTL1 LAGE3 LAMP1 LAMP2 LARS2 LASP1 LBP LBR LCAT LDB2 LDLRAD4 LGALS1 LGALSL LHX6 LIG4 LIMA1 LIMK2 LIMS1 LIMS2 LIN7C LIPE LMAN1 LMCD1 LMNB1 LMNB2 LMTK2 LPAR3 LPAR6 LPGAT1 LPIN1 LRBA LRCH3 LRIF1 LRIG2 LRP1 LRP10 LRP12 LRRC14 LRRC20 LRRC41 LRRC49 LRRC59 LRRK1 LSG1 LSM1 LSM14A LSM3 LSM4 LSM5 LSM7 LSP1 LSS LST1 LTB4R LTBP3 LTBP4 LUC7L2 LUZP2 LY6G6C LY6H LYPLA2 LYZ MAD2L1 MAD2L1BP MADD MAFF MAGEL2 MAGI2 MAGOHB MAK16 MAN1A2 MAN2C1 MAP2K2 MAP2K4 MAP2K7 MAP3K4 MAP3K7 MAP3K7CL MAP3K9 MAP4 MAP4K1 MAP4K3 MAPK10 MAPK11 MAPK3 MAPK6 MAPK9 MAPRE1 MAPRE2 MAPRE3 MAPT MAST2 MAST3 MAST4 MAU2 MAX MBOAT7 MBTD1 MCC MCM2 MCM3 MCM4 MCM5 MCM6 MCM7 MCOLN3 MCTS1 MCUR1 MDFIC MDH1 MDK MDN1 MECOM MED1 MED12 MEIS2 MELK MEST METAP1 METRN METTL1 METTL22 METTL9 MEX3D MFN2 MGAT2 MGAT4B MGAT4C MGST2 MID2 MIF MIS18A MKI67 MKNK2 MKRN2 MLEC MLH1 MLH3 MLLT10 MLST8 MMADHC MMP15 MMP19 MMP2 MMP28 MMUT MORC2 MORC3 MORF4L2 MOSPD1 MOSPD2 MPC2 MPST MPZ MPZL1 MREG MRM1 MROH7 MRPL11 MRPL12 MRPL13 MRPL15 MRPL16 MRPL17 MRPL19 MRPL23 MRPL24 MRPL35 MRPL42 MRPL58 MRPS16 MRPS18B MRPS2 MRPS33 MRPS34 MRPS35 MSH2 MSL3 MSMO1 MSRB1 MSRB2 MST1 MT1X MT2A MTCH2 MTFR1 MTHFD2 MTIF2 MTMR2 MTMR3 MTOR MTSS1 MUL1 MX2 MXD1 MXRA7 MYBL2 MYC MYCBP MYCL MYG1 MYL4 MYO10 MYO15B MYO1D MYO1E MYOF MYT1L MZF1 MZT2A N4BP2L2 N4BP3 NAA35 NAALAD2 NAB2 NABP2 NACAD NAMPT NANS NAP1L1 NAPA NAT1 NAXD NBL1 NBN NCAPG NCAPG2 NCAPH NCAPH2 NCBP1 NCDN NCF2 NCSTN NDC80 NDUFA3 NDUFB1 NDUFB3 NDUFB7 NDUFB8 NDUFS4 NDUFS7 NECAB2 NECAB3 NECAP1 NEK11 NEK2 NELFA NELFB NELL1 NEMP1 NEU3 NEURL1 NEUROD2 NF1 NFKB1 NFKBIB NFKBIE NFKBIL1 NFU1 NGFR NGRN NHLRC2 NHP2 NIN NIP7 NIPA2 NIPAL2 NIPSNAP1 NIPSNAP3B NKX3-1 NLRP3 NNT NOAZFP NOC3L NOD1 NOL11 NOLC1 NOP56 NOTCH2 NOTCH3 NPC2 NPDC1 NPEPPS NPIPB3 NPRL3 NPTX2 NPY NPY1R NQO1 NR0B2 NR2F6 NRBP1 NRCAM NRDC NRIP1 NRIP2 NRXN3 NSL1 NT5DC2 NTSR2 NUCLEOLIN NUDCD3 NUFIP1 NUP107 NUP188 NUP205 NUP54 NUP58 NUP62 NUP85 NUP88 NUP93 NUP98 NVL NXF3 NXT2 OARD1 OCA2 OCEL1 OCRL ODC1 OGA OGFOD1 OGFOD2 OGG1 OLA1 OLFML1 OLFML2A OPA1 OPN3 OPTN OR12D3 ORMDL2 OSBPL10 OSBPL9 OXA1L OXLD1 OXSR1 P2RY1 P3H4 P4HA2 PA2G4 PAAF1 PABPC1 PABPC4 PACS1 PAFAH1B1 PAFAH1B3 PAICS PAIP2B PAK3 PAK4 PAK5 PANK2 PAPOLG PARD3 PARM1 PARP1 PARP2 PARVA PATZ1 PAX3 PBK PCBD1 PCBP4 PCCB PCDHB6 PCDHGA3 PCGF1 PCLAF PCM1 PCMT1 PCNA PCNT PCNX2 PCSK1 PCYOX1L PCYT1A PCYT1B PDCD1LG2 PDE1A PDE3A PDE3B PDE4D PDE5A PDE7B PDE9A PDHA1 PDIA4 PDK3 PDK4 PDLIM2 PDPN PDS5A PDSS2 PDZD7 PDZD8 PEBP1 PEG10 PEMT PERP PEX10 PEX14 PEX16 PFAS PFDN5 PFN1 PGAM1 PGAP3 PGLYRP4 PGM1 PGM5 PGPEP1 PGRMC1 PGS1 PHACTR4 PHB1 PHB2 PHF10 PHF11 PHF7 PHKB PHYHIP PI4K2A PI4KA PIAS1 PIGF PIGH PIGR PIGZ PIK3R4 PILRA PIN1 PIR PITRM1 PKD1 PKM PKN1 PLA2G4A PLAUR PLCG1 PLEC PLEKHA5 PLEKHG3 PLEKHG6 PLEKHM1 PLIN2 PLIN3 PLK1 PLN PLOD1 PLOD2 PLPP2 PLPPR1 PLSCR3 PLTP PLVAP PLXNB3 PMM2 PMPCA PMPCB PMS1 PMVK PNKP PNP PNPLA3 POFUT1 POGK POGLUT1 POLD4 POLDIP2 POLI POLL POLR1E POLR2B POLR2D POLR2F POLR2H POLR2I POLR2K POLR2L POLR3D POMP POP5 POP7 POT1 PPAT PPDPF PPFIA2 PPIB PPIC PPIE PPIF PPIH PPIL2 PPM1E PPM1G PPP1CA PPP1CC PPP1R16B PPP1R17 PPP1R37 PPP1R8 PPP1R9A PPP2R2A PPP4R2 PPP6R2 PRAMEF10 PRCC PRCP PRDM10 PRDM2 PRDX1 PRDX3 PRDX4 PRICKLE3 PRIM2 PRKAA1 PRKACA PRKCD PRKDC PRKG1 PRKN PRMT1 PRMT5 PRODH PRPF4 PRPH2 PRPS1 PRRC2B PRRG2 PRSS16 PRSS23 PRUNE1 PRUNE2 PRX PSD PSD3 PSIP1 PSKH1 PSMA1 PSMA3 PSMA4 PSMB4 PSMB5 PSMB7 PSMB8 PSMD11 PSMD14 PSMD3 PSMD4 PSMD5 PSMD9 PSME1 PSME2 PSMG1 PSMG2 PSRC1 PTDSS1 PTER PTGES3 PTGIS PTK2B PTOV1 PTPA PTPN1 PTPN12 PTPN14 PTPN18 PTPN2 PTPN21 PTPRA PTPRC PTPRK PTPRN PTPRO PTTG1 PUF60 PUM2 PUM3 PWP1 PXDN PXMP2 PYCR1 QRICH1 QTMAN RAB11A RAB11FIP2 RAB13 RAB17 RAB1A RAB27A RAB40B RAB5B RAB5IF RAB6B RAB9A RABEP1 RABGAP1 RABGGTA RAC1 RAC2 RACGAP1 RAD50 RAD51AP1 RADX RAE1 RALA RALY RAMP2 RAN RANBP1 RANBP3 RANBP6 RAPGEF5 RARG RARRES1 RASA1 RASAL1 RB1 RBBP7 RBL1 RBM14 RBM15B RBM28 RBM34 RBM41 RBM47 RBM6 RBM8A RBMX RBMX2 RBPJ RCAN1 RCC1 RCL1 RCOR1 RDH11 RECQL4 REEP5 RER1 RFC2 RFC3 RFC4 RFC5 RFK RFNG RFTN1 RFX2 RFX3 RGCC RGS1 RGS17 RHBDF1 RHBDL1 RHEB RHOA RHOD RHOQ RHOT2 RIPOR2 RLIG1 RMC1 RNASEH2A RND3 RNF103 RNF115 RNF121 RNF14 RNF167 RNF187 RNF24 RNF25 RNF34 RNF44 RNF6 RNFT1 RNGTT RNMT ROM1 RPA1 RPA2 RPA3 RPIA RPL11 RPL13A RPL14 RPL15 RPL18 RPL23A RPL27 RPL31 RPL32 RPL35A RPL36 RPL36AL RPL37A RPL4 RPL41 RPL7A RPLP0 RPLP1 RPLP2 RPN1 RPRM RPS12 RPS13 RPS14 RPS15A RPS19 RPS20 RPS23 RPS24 RPS25 RPS27A RPS29 RPS3 RPS3A RPS4Y1 RPS6 RPS6KA1 RPS6KA2 RPS6KB2 RPUSD2 RRAD RRAGA RRAGC RRAS RREB1 RRM1 RRM2 RRP1B RSL1D1 RSL24D1 RSU1 RTN2 RTRAF RUBCNL RUNDC3B RWDD2B RXYLT1 S100A11 S100A13 S100A5 S100A6 S100PBP S1PR5 SAC3D1 SACM1L SACS SAE1 SAMD4A SARDH SART3 SC5D SCAF8 SCAMP2 SCAND1 SCARF1 SCCPDH SCD SCEL SCGB1D2 SCML1 SCN2B SCN3B SCNM1 SCP2 SCRN1 SCUBE2 SDAD1 SDC3 SDHB SDS SEC14L2 SEC22A SEC23A SEC23IP SEC24A SEC24B SEC24D SEC61A1 SEH1L SELENOP SELENOT SEMA4C SEMA4D SEMA4F SEMA6D SERPINA7 SERPINB1 SERPINB4 SERPINB6 SERPINH1 SERTAD3 SESN1 SETD2 SETDB1 SEZ6L2 SF3A2 SF3B3 SFMBT1 SFPQ SFRP5 SFT2D2 SGCB SGCE SGCG SGK1 SGK2 SH2B2 SH2D2A SH2D3A SH3BGRL SH3GL1 SH3GL3 SHB SHISAL1 SHLD2 SHMT1 SHMT2 SHQ1 SHROOM2 SIDT1 SIGLEC7 SIGLEC9 SINHCAF SIRT2 SIRT4 SKIC2 SKIC8 SLAMF8 SLBP SLC11A2 SLC12A7 SLC14A2 SLC15A1 SLC15A3 SLC16A4 SLC17A6 SLC19A2 SLC20A1 SLC22A5 SLC24A1 SLC24A3 SLC25A1 SLC25A13 SLC25A38 SLC25A6 SLC27A6 SLC2A11 SLC2A4RG SLC2A5 SLC33A1 SLC34A2 SLC35B1 SLC35F2 SLC35G2 SLC37A4 SLC39A14 SLC49A3 SLC4A2 SLC61A1 SLC66A2 SLC6A8 SLC7A1 SLC7A10 SLC7A4 SLC8A1 SLC8A2 SLC8B1 SLCO1A2 SLCO2A1 SLCO3A1 SLIRP SLK SMAD1 SMARCA4 SMARCC1 SMARCD1 SMARCD3 SMC4 SMG5 SMOX SMS SNAI2 SNAPC5 SNED1 SNPH SNRNP35 SNRPA1 SNRPB2 SNRPC SNRPD1 SNRPD3 SNRPF SNRPN SNTB2 SNUPN SNX11 SNX24 SNX6 SOCS7 SOD2 SORBS3 SORD SOS1 SOX18 SOX4 SOX9 SPAG5 SPAG9 SPART SPATA2 SPATS2L SPCS1 SPCS3 SPDEF SPDL1 SPEG SPOCK3 SPOP SPR SPRING1 SPRY1 SPSB1 SPTAN1 SPTBN2 SPTLC2 SRPRB SRSF1 SRSF3 SRSF6 SSBP1 SSNA1 SSR2 SSRP1 SSX7 STAMBP STARD8 STAT1 STAT4 STAT5B STEAP3 STK17A STK24 STK26 STMN1 STOML1 STOML2 STRN4 STUB1 STX12 STX4 STX6 STX8 STXBP5L STYK1 SUPT16H SUPT4H1 SUPT6H SUPV3L1 SURF1 SUV39H1 SUZ12 SYMPK SYNCRIP SYNE3 SYNGR2 SYPL1 TACC3 TAF1 TAF10 TAF1B TAF4B TAF5 TAF9 TAF9B TAGLN3 TALDO1 TANC2 TAPBP TARBP2 TARDBP TAS2R16 TASOR2 TATDN2 TAX1BP3 TBC1D1 TBC1D22A TBC1D2B TBC1D4 TBC1D5 TBCB TBCC TBK1 TBP TBR1 TBX6 TCAF1 TCEA1 TCERG1 TCF7 TCN1 TCTN3 TDP1 TDRKH TECR TEKT2 TENT4A TEP1 TERF2IP TESK1 TET3 TEX10 TEX2 TEX30 TFAM TFAP2C TFDP1 TFE3 TFF3 TFIP11 TFR2 TGFB1I1 TGIF2 THEM6 THEMIS2 THNSL1 THOC7 THRAP3 TIMELESS TIMM13 TIMM17A TIMM8A TIMM9 TIMP1 TINF2 TIPIN TK1 TK2 TKT TLE1 TLE4 TLE5 TLK1 TLK2 TLL2 TLN1 TLR3 TM2D3 TM4SF1 TM9SF2 TM9SF4 TMBIM6 TMCO1 TMCO6 TMED2 TMEFF1 TMEM109 TMEM11 TMEM115 TMEM126B TMEM135 TMEM144 TMEM147 TMEM160 TMEM168 TMEM176A TMEM184B TMEM187 TMEM204 TMEM214 TMEM223 TMEM242 TMEM243 TMEM248 TMEM51 TMEM97 TMEM9B TMPO TMSB10 TNFRSF10B TNFRSF11A TNFRSF9 TNFSF14 TNIP1 TNKS TNKS2 TNN TNNI2 TNNT1 TNPO1 TNS2 TOM1L1 TOMM22 TOMM34 TOMM70 TOP2A TOP6BL TOR1AIP1 TOR1B TP53 TP53I11 TP73 TPD52L2 TPGS2 TPI1 TPM1 TPX2 TRA2A TRAF3 TRAF4 TRAIP TRAM2 TRAP1 TRAPPC10 TRAPPC14 TRAPPC3 TRAPPC4 TRAPPC6A TRIB1 TRIB3 TRIM2 TRIM23 TRIM28 TRIM33 TRIM52 TRIM62 TRIM9 TRIO TRIP11 TRIP12 TRIP13 TRMT11 TRMT112 TRMT1L TRPC6 TSEN34 TSGA10 TSKS TSNAX TSPAN1 TSPAN2 TSPAN3 TSPAN4 TSPOAP1 TTC1 TTC17 TTC22 TTC31 TTC38 TTC4 TTK TUBA1A TUBA1B TUBA4A TUBB TUBB4B TUBB6 TUBG2 TUFM TUSC3 TUT4 TVP23B TWF2 TXLNA TXNRD1 TYK2 TYMS TYROBP UBA2 UBA3 UBAP2 UBE2A UBE2C UBE2E1 UBE2O UBE2Q1 UBE2S UBE2W UBE2Z UBE3C UBL5 UBR2 UBR4 UBR5 UCK2 UCKL1 UCP2 UFC1 UFM1 UFSP2 UGCG UGDH UGP2 UMPS UNC119B UNC5B UNG UPF1 UQCR10 UQCRFS1 URM1 USF2 USP1 USP19 USP22 USP25 USP33 USP48 USP49 USP7 USP8 UTP20 UTP3 VAC14 VAPA VAPB VAT1 VAV2 VBP1 VCL VDAC3 VEGFA VEGFC VGF VGLL4 VKORC1 VPS28 VPS4A VRK1 VSIG10 WAPL WARS1 WASHC4 WBP2 WDCP WDR12 WDR18 WDR25 WDR26 WDR3 WDR41 WDR47 WDR59 WDR82 WDTC1 WRAP73 WWOX XAB2 XBP1 XPNPEP1 XPO1 XPO6 XRCC1 XRCC5 XRCC6 YARS1 YEATS2 YIPF2 YJU2 YKT6 YME1L1 YPEL1 YRDC YTHDC1 YTHDC2 YTHDF1 YTHDF2 YWHAZ ZBTB1 ZBTB11 ZBTB17 ZBTB18 ZBTB22 ZBTB25 ZBTB32 ZC3H11A ZC3H4 ZC3HAV1 ZCCHC24 ZCCHC4 ZDHHC14 ZEB1 ZFAND3 ZFHX3 ZFP2 ZFPM2 ZFR ZHX2 ZKSCAN4 ZKSCAN8 ZMIZ2 ZMYM1 ZNF132 ZNF135 ZNF154 ZNF16 ZNF189 ZNF197 ZNF211 ZNF222 ZNF225 ZNF250 ZNF263 ZNF273 ZNF276 ZNF331 ZNF34 ZNF354A ZNF384 ZNF394 ZNF395 ZNF423 ZNF426 ZNF428 ZNF442 ZNF446 ZNF451 ZNF506 ZNF536 ZNF550 ZNF557 ZNF576 ZNF623 ZNF711 ZNF783 ZNF79 ZNF804A ZNF93 ZNHIT3 ZSCAN18 ZW10 ZWINT
